Paper: PMC2828422
Gene lists read by software from the paper's tables and supplementary files (Rummagene). Names were converted to human gene symbols, whatever the organism studied; row order is not kept.

Column: 1471-2474-11-19.nxml--Gene_Name
Caption: that displayed elevated expression in OA meniscal cells compared to normal meniscal cells (Table **5**)  Differential gene expression confirmed by real time RT-PCR*HLA-DPA1ITGB2PTGESENPP1ADAMTS5IL26TUFT1MMP10
Genes (79): ACVR2A ADAMTS5 ALKBH2 ARNT ASF1A ATM BARX1 BCAT1 BDKRB2 BNC2 BRWD1 CACNA1C CARS2 CFH CHRNB2 CHST11 COL5A1 CTSS DCLRE1A DHODH DSP ELN ENPP1 FBN1 FGF7 FMOD FOXF2 FOXO1 FUS FYN GAB2 GABBR1 GALNT1 GALNT6 HLA-DPA1 HLX HOXA11 IFI6 IGFBP7 ILF2 INHBA ITGA11 ITGB2 ITGB8 KRT7 LMCD1 LMO4 MCAM MEIS1 NCK2 NR3C2 NRP1 NSDHL PDLIM1 PGD PHB1 PITX2 POLR1H PRPF19 PSMB9 PTGES RGMB SKAP2 SMURF1 SRGN TARS2 TBX5 TCF7L2 TCFL5 TIMP3 TNXB WDR33 XRCC6 ZFP28 ZNF415 ZNF420 ZNF529 ZNF630 ZSWIM7

Column: 1471-2474-11-19.nxml--Gene
Genes (17): ACAN ANKH BST1 CHODL COL11A1 COL4A5 CYTL1 FGF9 FZD10 IL20RB IL26 MGP MMP10 MMP12 MMP9 TFIP11 TUFT1

Column: 1471-2474-11-19.nxml--Gene_name
Genes (8): ADAMTS5 ENPP1 HLA-DPA1 IL26 ITGB2 MMP10 PTGES TUFT1
